Paper: PMC10043016 (part 2 of 2)
Gene lists read by software from the paper's tables and supplementary files (Rummagene). Names were converted to human gene symbols, whatever the organism studied; row order is not kept.

Column: 41419_2023_5751_MOESM2_ESM.xlsx-6A18_Total-Unnamed_8
Caption: were stably transfected with GFP-Tnf Del ARE or GFP-Tnf Del NRE reporter constructs (Fig. **1**)  Supplementary Table 1
Genes (91): PLD6, DIS3L2, LTN1, TPMT, RICTOR, LAX1, SLC28A1, MRGPRX1, TBXAS1, TCP11L1, VIT, GSTM1, ULK1, ARHGEF18, CDA, SNAPC4, SMG8, RNF166, USP48, ZNF532, PBX2, RAB28, KRTAP12-2, GK, TBC1D3, OR4K15, THSD7B, HAS2, NETO2, SIRAL1, AFF3, SLC30A2, CCL22, SPARC, ALG14, IFT46, INIP, OOSP2, UGT1A1, DUSP8, POLR1F, SAP25, CCDC170, PGLS, FHIT, AOC3, CCDC160, FOXR1, TCEAL3, ARMC12, TSNARE1, CHMP6, XKR8, UNC5D, PGC, FAM110D, CPNE7, LYRM9, GNRH2, ARPP21, PLEK2, EPN2, OR1E1, C15orf40, UCKL1, CNTN6, RAB8B, TAS2R13, RAB4A, MBNL3, GLRX5, BCL6, XKR4, MEF2B, F12, SLFN11, GALNT8, RIMS3, KIAA1958, ZFP36L2, TREM1, PHEX, INPP5J, ZFY, OR8H1, CENPF, PROC, TFR2, PADI4, RSF1, F2R

Column: 41419_2023_5751_MOESM2_ESM.xlsx-6A18_Total-Unnamed_14
Caption: were stably transfected with GFP-Tnf Del ARE or GFP-Tnf Del NRE reporter constructs (Fig. **1**)  Supplementary Table 1
Genes (81): LTN1, TREM1, ARMC12, KRT78, SPARC, OOSP2, MRGPRX1, LZIC, EPN2, VIT, GALNT8, TSPY2, TFR2, KRTAP12-2, TCEAL3, SLFN11, RICTOR, RAB8B, ALLC, TMEM132D, LAX1, GNRH2, F12, ESRRG, SAP25, ZFP36L2, TSNARE1, CHMP6, SNAPC4, FAM110D, ICAM3, FOXR1, PBX2, DUSP8, PGC, INPP5J, AOC3, USP48, AFF3, SUCNR1, GLRX5, FHIT, DYNAP, OR4K15, SLC30A2, AMN1, REX1BD, CDA, ARHGEF18, CCDC28A, SIRAL1, CCL22, XKR4, ZFY, SLC28A1, TAS2R13, INIP, KIAA1958, ALG14, PLEK2, MAPK1IP1L, GK, RNF166, AADAT, PROC, NETO2, IFT46, CLNS1A, C15orf40, RSF1, ARPP21, HAS2, RIMS3, THSD7B, F2R, ASB10, PADI4, ZNF532, ZBTB24, TBC1D3, SH2D6

Column: 41419_2023_5751_MOESM2_ESM.xlsx-6A18_High-Unnamed_2
Caption: were stably transfected with GFP-Tnf Del ARE or GFP-Tnf Del NRE reporter constructs (Fig. **1**)  Supplementary Table 1
Genes (57): MELK, PBX2, OR4K15, RNF166, POU3F2, KLC2, KLHL17, ATRN, RICTOR, F12, TAS2R13, UBE2K, SNAPC4, POLR1F, SAP25, F2R, PGC, IFT46, PGA3, XKR4, TSNARE1, CASP3, SPINK9, MRGPRX1, SLFN11, ARMC12, GPR143, TPMT, TWF1, CDA, DDX21, INIP, ZNF532, ZFY, SIRAL1, SLC39A10, C15orf40, ARPP21, UNC5D, AFF3, KRT32, EPN2, TREM1, GNRH2, KCNH7, AOC3, LAX1, RSF1, CDX2, GK, GLI1, THSD7B, SPARC, ASB10, CXCL3, CHMP6, SLC30A2

Column: 41419_2023_5751_MOESM2_ESM.xlsx-6A18_High-Unnamed_8
Caption: were stably transfected with GFP-Tnf Del ARE or GFP-Tnf Del NRE reporter constructs (Fig. **1**)  Supplementary Table 1
Genes (55): C15orf40, KMT2E, SLFN11, AFF3, THSD7B, AOC3, SAP25, MCMBP, PGA3, ITPRIPL2, PGC, TAS2R13, GNRH2, MYO19, OR4K15, CDA, F2R, SIRAL1, SPARC, GK, PADI4, XKR4, PBX2, TCEAL3, OR11H2, INIP, ZNF532, EOMES, TPMT, IFT46, CLYBL, RAB8B, TBC1D3, RSF1, TTC21B, GK5, ARMC12, NUP54, OOSP2, EPN2, SNAPC4, ASB10, STRC, RIMS3, TNIP1, ATRN, CLNS1A, ARPP21, SLC30A2, TREM1, TSNARE1, RNF166, PCDHGA1, F12, SVEP1

Column: 41419_2023_5751_MOESM2_ESM.xlsx-6A18_High-Unnamed_14
Caption: were stably transfected with GFP-Tnf Del ARE or GFP-Tnf Del NRE reporter constructs (Fig. **1**)  Supplementary Table 1
Genes (60): PGA3, TNIP1, AOC3, PGC, GLI1, PRMT9, OR51B4, ART5, TAS2R13, CDA, SLC28A1, INIP, LZIC, F12, SNAPC4, IFT46, THSD7B, GK, CHKA, SIRAL1, SLFN11, LAX1, XKR4, SAP25, CHMP6, RIMS3, RICTOR, DYM, SPARC, ARMC12, ARPP21, TTLL7, MRPL38, AFF3, KMT2E, EXD3, IFI6, GNRH2, DPH7, ZNF532, RSF1, CHAMP1, CLNS1A, KRTAP4-11, GIMAP8, RNF166, TREM1, FHIT, KLC2, GSTM1, HOXC10, SLC30A2, OR11H2, OR4K15, RAB4A, RCAN2, ASH1L, ZBTB24, F2R, TSNARE1

Column: 41419_2023_5751_MOESM2_ESM.xlsx-6A102-Unnamed_2
Caption: were stably transfected with GFP-Tnf Del ARE or GFP-Tnf Del NRE reporter constructs (Fig. **1**)  Supplementary Table 1
Genes (198): ZNF763, XKR4, TSNAX, CAPZA3, C4orf33, CHUK, NPAS2, DNMT1, FAM90A1, TDRKH, GK, TRPV2, UBE2D2, AAR2, ASB16, ERICH6, ELMOD2, RUNX2, CYP2D6, CGREF1, NGB, ZFY, PLVAP, POLDIP2, CCDC43, CBLN4, NCAM1, FAM209A, ELF3, ZBBX, SLC46A3, ST3GAL1, THRA, TWF1, KLC2, PRY, SNTG1, CCDC127, NUCKS1, EPX, SREK1IP1, CYP3A43, SYCE3, PPP1R3C, PRICKLE4, MBL2, RARRES1, HTRA4, ULK1, ATP1A3, UQCC1, MTNAP1, JOSD2, CEP44, HACD2, SSC5D, ART5, SYT14, TCP11L1, SEMA4G, CD2, MCCC2, MBLAC2, RNF166, MBNL3, RHOV, HBQ1, RRM2, CTSE, GTF2IRD2B, PCDHGA1, DCDC2B, KIT, BRD9, NCOA7, MAPK6, DEFB131A, SS18, ALPP, MIB1, ALDH3B2, FOXG1, PDLIM2, ZSCAN2, CELF2, ZSCAN32, DRC5, BZW2, ARHGAP30, GPRIN2, RASGEF1A, H2AC15, ITGB6, LRRTM3, CALR, TGIF2LX, CXCL3, SNX6, GRM8, MATCAP2, F12, AUP1, CAB39L, ITGA7, EFNB3, EPN2, DRAM2, PTPN3, MANSC4, DGKZ, KRR1, GPR132, UBE2S, STXBP4, HAS2, NLGN4Y, SYT4, MS4A2, KIF26B, UNC119B, RNASE13, WDR91, NPAS3, PGC, SQLE, HKDC1, MAP3K2, HGF, ADARB2, UTP14A, TMC7, GAGE1, SLFN12L, COCH, POU3F2, UBE2E2, KLHL17, ASAP2, TMEM260, CCNB2, CCL15, TPX2, SLC30A2, DBF4, GOLGA8O, IQGAP2, BBS4, GOLGA7B, ZNF408, MAST2, CARD14, NXN, GNRH2, ABCA6, ICE2, TEKT1, TRABD2B, BMP3, TMEM267, E2F6, COPS7A, ZNF679, FLVCR1, DDX60L, DERL1, SLC25A10, PRSS57, SF3A1, ATRN, ABCB6, SLC5A12, FAM76A, SDR39U1, OSBPL7, CCDC160, ZNF461, EPDR1, FECH, FSCN1, MRPL30, SALL4, RBM33, PABPC4, RRAS2, HIPK1, CRACR2A, BCL2L15, DMC1, EDC4, IL33, TTC21A, SOWAHB, SPG7, SLC7A8, RFX2, TLX3, BMI1, LILRB3

Column: 41419_2023_5751_MOESM2_ESM.xlsx-6A102-Unnamed_8
Caption: were stably transfected with GFP-Tnf Del ARE or GFP-Tnf Del NRE reporter constructs (Fig. **1**)  Supplementary Table 1
Genes (204): PRKD1, TSNAX, RFX2, GTF2IRD2B, PTPN3, GOLGA8O, ULK1, DELE1, KIT, EPX, FAM209A, CCT7, CXCL3, GNRH2, FOXG1, KRR1, BMI1, ABCA6, MRPL30, IL33, UQCC1, COCH, ELF3, RUNX2, BBS4, AKAP12, TTC21A, RBM33, SREK1IP1, RASGEF1A, THRA, DDX21, HIPK1, NGB, CYP3A43, TMC7, ARPP21, AQP1, H2AC15, DBF4, UBE2S, ABCB6, SPARCL1, ADARB2, CCNB2, MS4A2, FAM90A1, DDX60L, RRAS2, NXN, ASB16, CLCA1, RARRES1, RNASE13, LMNA, PCDHGA1, FSCN1, SLFN11, POLB, ARPC1B, SLC25A10, NUCKS1, SNTG1, KIF26B, ALPP, LILRB4, PURG, CCDC127, SALL4, HGF, RHOV, CPAMD8, F12, LILRB3, SF3A1, TDRKH, ZBBX, CBLN4, TCP11L1, PRSS57, CDX2, HAS2, JDP2, CRACR2A, ZSCAN32, PPP1R3C, GRM8, BZW2, DCDC2B, RRM2, AAR2, HKDC1, GAGE1, ITGB6, JOSD2, EPN2, SLC5A12, PDLIM2, ZNF763, SPG7, SSC5D, SLC30A2, CALR, SS18, OR51F1, MATCAP2, PRY, MAPK6, BCL2L15, ROCK1, OR8H1, SOWAHB, MAP3K2, PLVAP, DMC1, ZNF461, TPX2, SOX6, TMEM260, TCEAL2, EID3, FAM76A, NT5C2, NBN, DRAM2, HBQ1, TRABD2B, UNC119B, LRRTM3, POLDIP2, MIB1, TMEM59L, SDR39U1, DGKZ, ASAP2, ITGA7, RNF166, ZNF408, IGFBP6, CARD14, GOLGA7B, SPINK9, ZSCAN2, UTP14A, MKI67, ICE2, FLVCR1, CYP2D6, IRAK3, GSTM1, ST3GAL1, CELF2, WDR13, DEFB131A, TMEM267, KIF1C, MPHOSPH8, HTRA4, MANSC4, TEKT1, OR51B4, PGC, TIMMDC1, MAST2, SYT4, CCL15, DRC5, PRICKLE4, FOXL2NB, ATP1A3, ENPP4, TRIM44, ORAI3, EDC4, DNMT1, ARHGAP30, MCCC2, ALDH3B2, ZNF679, KRT82, NCOA7, HACD2, NCAM1, GK, E2F6, CGREF1, TLX3, UBE2D2, COPS7A, MTNAP1, CAB39L, SYT8, WDR91, FECH, MBL2, SLFN12L, BMP3, GPR179, SLC46A3, SYT14, OSBPL7, TWF1, CHUK, CCDC160

Column: 41419_2023_5751_MOESM2_ESM.xlsx-6A107_Total-Unnamed_2
Caption: were stably transfected with GFP-Tnf Del ARE or GFP-Tnf Del NRE reporter constructs (Fig. **1**)  Supplementary Table 1
Genes (95): TMEM158, POLR1F, TTC12, TEAD3, OR2D3, MAP1LC3C, POU5F1B, ZNF408, GNRH2, APOA4, UBXN4, LRP10, FUCA2, C1QA, SMIM43, PPARD, DMC1, CRTAP, CCDC146, TTC21B, PKN3, TSC22D3, SPINK9, SLFN11, ZBTB33, MPHOSPH8, SMG5, FBXO45, ADAM12, ANXA2R, ADA2, CAPN13, POLB, DAZAP2, POLDIP2, TMEM74, HDAC3, CTXN3, MYG1, DAZL, DOK4, EPN2, EPC2, ATP2C1, ARHGAP26, HNRNPA1, SAMD9, CEP44, CBLN4, ZNF484, OR5M3, C19orf25, NFASC, SVEP1, IFT70A, BLCAP, SUCLG2, GK, OPA3, DLG1, RDM1, ZSCAN2, PABIR2, ANXA4, PIGT, PI4KB, MED19, RIOX2, TMSB10, GLI1, ZCCHC2, NUP54, MAGEB6, GFRA3, MCCC2, KLHL17, GK5, ZNF691, SREK1IP1, ARMC12, FGFRL1, NACA2, RNF166, C18orf32, KDM4A, ARSG, PDK2, GPR32, TMEM45A, ACP7, PBX1, MARVELD3, EVC, ACVR1, CA4

Column: 41419_2023_5751_MOESM2_ESM.xlsx-6A107_Total-Unnamed_8
Caption: were stably transfected with GFP-Tnf Del ARE or GFP-Tnf Del NRE reporter constructs (Fig. **1**)  Supplementary Table 1
Genes (89): C1QA, HDAC3, TMEM158, MAGEB6, POLB, NACA2, MAP1LC3C, SUCLG2, SOCS3, HAS2, ATP2C1, MPHOSPH8, MARVELD3, POLR1F, COL5A2, FBXO45, NFASC, CTXN3, TAAR8, TTC12, KDM4A, ANXA2R, MED19, TSC22D3, MYG1, DAZAP2, TMSB10, OR5M3, ADGRL4, CHAMP1, ANXA4, UBXN4, NUP54, EPN2, CBLN4, TTC21B, CRTAP, OR4M1, PI4KB, PIERCE2, SIPA1, GK5, KRT79, TMEM145, ARHGAP26, EPC2, KLHL17, BRD4, POU5F1B, PPARD, CCDC158, TEAD3, HNRNPA1, PKN3, ZNF408, ADA2, DOK4, ZCCHC2, RYK, FUCA2, TMEM74, SMG5, CAPN13, ADAM12, S1PR2, GLI1, RDM1, GFRA3, CEP44, ZNF484, SLC30A2, BCL2L1, GAP43, C18orf32, ACP7, DAZL, PIGT, PDK2, GPR32, LRP10, RSPO2, BLCAP, RIOX2, CA4, SVEP1, SLFN11, CCDC146, SMIM43, OPA3

Column: 41419_2023_5751_MOESM2_ESM.xlsx-6A107_Total-Unnamed_14
Caption: were stably transfected with GFP-Tnf Del ARE or GFP-Tnf Del NRE reporter constructs (Fig. **1**)  Supplementary Table 1
Genes (91): CRTAP, MXRA7, ZMAT3, PLEKHB2, BLMH, TNIP1, IFI6, ACVR1, OPN1MW, NFASC, RIOX2, BCAS3, OR5M3, ADA2, ACP7, TMSB10, CTXN3, TTC21B, MPHOSPH8, MAP1LC3C, FBXO45, SVEP1, ZNF484, NKX3-2, BRD4, KDM4A, ANXA2R, ATP2C1, GLI1, NUP54, MAGEB6, SMG5, ADGRL4, CCDC146, MYG1, BCL2L1, BLCAP, CARTPT, PPAT, DAZL, MED19, MAP3K4, OR2L3, LRP10, GPR32, TTC12, PKN3, CEP44, ANXA4, UBXN4, DAZAP2, HNRNPA1, PPARD, CNTN4, SUCLG2, GFRA3, TMEM145, PRR5, KRT32, C1QA, EPN2, SIPA1, DLG1, KLF8, OPA3, PIGT, HDAC3, TEAD3, POU5F1B, NEXMIF, CAPN13, RDM1, CBLN4, MARVELD3, EPC2, PI4KB, TSC22D3, SMIM43, ADAM12, LMNA, CA4, SMCO3, ZCCHC2, EXD3, POLB, TMEM74, FUCA2, GK5, FAM161B, DTHD1, NACA2

Column: 41419_2023_5751_MOESM2_ESM.xlsx-6A107_High-Unnamed_2
Caption: were stably transfected with GFP-Tnf Del ARE or GFP-Tnf Del NRE reporter constructs (Fig. **1**)  Supplementary Table 1
Genes (44): UBE2S, GPR32, CCNB2, FUCA2, POLB, EPN2, GNRH2, CCDC146, TIMMDC1, LRP10, RNF166, CAPN13, SLFN11, KLHL17, ZNF691, BLCAP, ACP7, ART1, MPHOSPH8, ADGRL4, ARMC12, NT5C3B, SUCLG2, GLI1, SLC30A2, TEAD3, SVEP1, NUP54, CBLN4, ARPP21, PKN3, C1QA, GPR143, GFRA3, OPA3, NCMAP, GABBR2, CHKA, DIS3L2, TTC12, RAB4A, TWF1, GK5, TTC21B

Column: 41419_2023_5751_MOESM2_ESM.xlsx-6A107_High-Unnamed_14
Caption: were stably transfected with GFP-Tnf Del ARE or GFP-Tnf Del NRE reporter constructs (Fig. **1**)  Supplementary Table 1
Genes (74): CEP44, OR5M3, DRC7, MRPL38, TTC21B, FBXO45, TSC22D3, ZCCHC2, CCDC13, GFRA3, DAZL, GAD2, PNMA6A, PI4KB, EPN2, LRP10, C1QA, POU5F1B, CARTPT, NUP54, SUCLG2, CCDC158, RDM1, MARVELD3, CAPN13, BLCAP, OPA3, GPR32, PDE9A, KRT82, ADGRL4, PRMT9, GSTM1, ZNF77, ATP2C1, HDAC3, ARL3, TEAD3, TTC12, CCDC181, ANXA2R, APOA4, HNRNPA1, ADA2, ACP7, KDM4A, GLI1, CCL15, SVEP1, SEMA4G, CCDC146, MPHOSPH8, AADAT, POLB, CBLN4, PKN3, CA4, FUCA2, UBXN4, ART5, SMCO3, BMP4, CRTAP, ARMC12, ADAM12, ZNF484, CTDSP2, CPXM1, MYG1, SELP, TMSB10, GPR25, PPARD, NFASC

Column: 41419_2023_5751_MOESM2_ESM.xlsx-6A117-Unnamed_2
Caption: were stably transfected with GFP-Tnf Del ARE or GFP-Tnf Del NRE reporter constructs (Fig. **1**)  Supplementary Table 1
Genes (149): CDY2A, SNX12, CCDC181, CETP, SELP, CARD16, DNAH8, LPXN, ARHGDIA, EXD3, PRMT9, VPS39, KIAA0825, RNF187, MAP3K4, SOD1, SVEP1, CYP4X1, NUDT16, RNASE1, ACSBG2, KPNA5, RHBDD1, OR5D18, CYP2F1, IZUMO3, FGFRL1, TMPRSS11E, SLC6A4, GUCY2F, TAC3, NHERF1, UTRN, MSANTD3, ZNF837, KLC2, ARHGAP40, KLHL17, TMEM209, HP, ZDHHC14, SPTLC1, RND3, SLFN11, GAP43, H2BC5, DPH7, FGFR1, BCAS3, USP4, OR5M8, TERF1, HMX2, SLC39A10, HOXC10, KCTD16, SDE2, UCMA, TEAD3, SERINC1, FAM168A, ARAF, CHKB, CSDC2, PLAC1, LSM14A, GIMAP8, TMSB10, RSF1, PHGDH, KLLN, TNFSF14, NSUN4, DEUP1, USP17L10, TNFRSF1A, EPHA6, EML3, KLF8, GGN, SMCO3, ATP9A, FZD7, COQ10B, TRIM31, ANKRD45, HTATSF1, OR51B4, GNRH2, CIB2, DNAJC12, PRKAB1, FHL1, PTPN1, CADPS, BCL3, TAS2R60, MCAT, TRADD, ZNF441, FLNB, MS4A12, NUDT22, CCDC158, CCDC28A, ZCCHC2, CMTR2, POGLUT1, TMEM145, SDC1, PAFAH1B2, KLHL2, PLAAT3, TAOK2, KIF12, NPNT, NUP54, ZBTB33, GTF2E1, NR3C1, KRT2, DTHD1, PPP1R16B, RNF166, PIF1, CCDC82, GLI1, CEP72, ALLC, GARIN2, APBA1, CDK17, BMP4, KLRF1, MON1B, CHAMP1, PGA3, SFXN5, GANAB, PDZD2, AMBN, AADAT, MAMDC4, SYNRG, MNT, DUS3L, OR2L13, FIBIN, OPN1MW

Column: 41419_2023_5751_MOESM2_ESM.xlsx-6A117-Unnamed_8
Caption: were stably transfected with GFP-Tnf Del ARE or GFP-Tnf Del NRE reporter constructs (Fig. **1**)  Supplementary Table 1
Genes (173): MPHOSPH8, HMX2, KLHL2, ANKRD45, UCMA, KPNA5, DPH7, C18orf32, ST3GAL4, ATP6V0D1, DNAH8, FGFR1, KLF8, BTN1A1, PROZ, SLC39A10, UTRN, TMEM209, GK5, CYB5D1, CDY2A, KLRF1, FIBIN, GAP43, BMP4, RAB4A, SOD1, CADPS, AMBN, CCDC158, ZNF837, DXO, ZNF441, ARHGAP40, GK, SPEG, VPS39, PAK3, EPHA6, CEP72, RND3, LPXN, LSM14A, TMEM145, CCDC28A, TRADD, SVEP1, HBP1, ARAF, RNASE1, PIF1, SOCS3, UCKL1, IZUMO3, TRIM31, ACSBG2, MON1B, TERF1, SLC6A4, HP, ART5, KCTD16, DYNAP, PDZD2, CHAMP1, COQ10B, C1orf210, PHGDH, MXRA7, MSANTD3-TMEFF1, H2BC5, TNFSF14, PROC, USP17L10, OPHN1, TNIP1, BRS3, MAP3K4, EXD3, APBA1, HELZ, NPNT, MCAT, BCL3, TIMMDC1, FAM174C, PLAAT3, KRT2, ARHGDIA, PRKAB1, MAMDC4, ZBTB33, DDT, CYP2F1, ZDHHC14, HTATSF1, TMPRSS11E, FHL1, USP4, ATP9A, SDC1, PPP1R16B, CCDC82, TAC3, NXF2, AADAT, NUDT16, CHKB, NHERF1, GTF2E1, CHKA, CSDC2, CETP, DDX21, HMCN1, FLNB, SFXN5, POLR1F, CYP4X1, PKLR, ACTL6A, TEAD3, TMEM223, SMARCAL1, TBXAS1, TMEM45A, BCAS3, SLFN11, TAOK2, GCNT7, IL18BP, SYNRG, EML3, FGFRL1, CARD16, MS4A12, NUDT22, POGLUT1, SKP2, OR2L13, ALLC, OPN1MW, SERINC1, PRMT9, OR5D18, CCDC181, NR3C1, TMSB10, SELP, RNF166, DUS3L, DRC7, OR51B4, RSF1, SMCO3, MNT, CDON, CDX2, SYT8, PTPN1, RHBDD1, SPTLC1, SNX12, FAM168A, GUCY2F, KLC2, TGM3, GLI1, KIAA0825, GSTM1, DTHD1, TAS2R60, GIMAP8

Column: 41419_2023_5751_MOESM2_ESM.xlsx-6A117-Unnamed_14
Caption: were stably transfected with GFP-Tnf Del ARE or GFP-Tnf Del NRE reporter constructs (Fig. **1**)  Supplementary Table 1
Genes (159): HELZ, PROC, DPH7, ERC1, TGM3, DYM, OR51B4, SLC39A10, USP4, OR2T5, BMP4, MCAT, MSANTD3, ATRN, DTHD1, TRIM31, KLHL2, EML3, CHAMP1, MAMDC4, CLDN4, ANKRD45, PRKAB1, TAS2R60, ATP6V0D1, KPNA5, TMEM145, EPN2, PLAC1, MAP3K4, H2BC5, SPTBN1, XPO4, PIF1, APBA1, ALLC, GAP43, FIBIN, ARHGDIA, CCDC181, KIAA0825, NUDT22, HP, TNFSF14, TAC3, CYP2F1, RNF166, NXF2, EPHA6, ZNF837, CYP4X1, BCL3, HTATSF1, GTF2E1, SDC1, SVEP1, TTLL7, MAP3K9, ARAF, SNX12, PDZD2, FHL1, NPAS2, EXD3, CCDC82, TAOK2, OR2L13, TERF1, TMPRSS11E, DDX50, MS4A12, SERINC1, FGFRL1, SPTLC1, COQ10B, HMX2, CD1A, CENPC, GPR32, GGN, GANAB, ACSBG2, NPNT, USP17L10, CDY2A, DNAH8, NHERF1, NUDT16, SDE2, BTN1A1, TRADD, POLB, LPAR4, CTDSP2, AADAT, ARHGAP40, PRMT9, KNSTRN, DNAJC12, SPEG, ZBTB33, CADPS, KLC2, KLHL17, PAK3, IZUMO3, OPN1MW, USP19, BCAS3, KRT2, RSPO2, MNT, DUS3L, SLC6A4, CCDC158, GCKR, RDH16, SELP, KCTD16, MON1B, PHGDH, SFXN5, OR5D18, CARD16, FAM168A, TNIP1, KLF8, OR11L1, FUCA2, POGLUT1, KLRF1, ZNF441, FZD7, TMEM209, CETP, VPS39, CEP72, CSDC2, SERPINI1, LMNA, CCDC28A, LPXN, SOD1, KRT82, GIMAP8, ADGRA3, SYNRG, OPHN1, FLNB, FGFR1, LSM14A, ZDHHC14, CHKB, RND3, UTRN, PPP1R16B, SMCO3, PTPN1, DRC7

Column: 41419_2023_5751_MOESM2_ESM.xlsx-6A121-Unnamed_8
Caption: were stably transfected with GFP-Tnf Del ARE or GFP-Tnf Del NRE reporter constructs (Fig. **1**)  Supplementary Table 1
Genes (244): ZMAT3, CARNS1, TMEM50B, ATP6AP1, EEFSEC, DNASE2, NT5C3A, HDGFL1, BCAP31, TNIP1, PDZD9, MUC2, UTY, FXYD2, LUZP4, YY1AP1, MYL6, PTMS, PALM2AKAP2, SEZ6, GIMAP8, PRY, SNPH, PIGU, CLU, OR8U1, PPP1R11, SHISA8, PTCD3, DIS3L2, RAB4A, TIGD1, KRTAP19-4, KCNH7, TLR8, H2AB1, RPS6KA3, CD209, TMPRSS15, GPR155, ZNF593, ZNF32, HPCAL4, CHKA, DNAAF3, LCP1, SYT8, ETV1, SNUPN, CCDC158, RDM1, VSIG10, ZSWIM7, MLYCD, ST3GAL1, ACAP2, CRH, ANKDD1B, ZNF181, SERPINA12, AJM1, MAP3K8, RGS17, HOMER3, RUSF1, KCNG3, MYCBPAP, CPT1C, ACP6, MYL4, ZNF77, KLHL2, REN, CT47A1, CD300A, TEKTIP1, ADORA3, BLNK, RAP1A, KCND3, COPS7A, DLG2, CTDSP2, UNC80, USHBP1, BLMH, ABRAXAS2, CPXM1, ADPGK, GOLGA7, SPNS3, SLC46A2, MYO19, FLI1, MPL, DPH7, UGT1A1, PEG10, NKX3-2, MTIF2, ADGRD1, EPOP, CDX2, MAPRE2, SEMA6D, TTLL7, CCDC13, MYO6, NEXMIF, TFAP2B, AOC2, MAP3K9, COX6A2, GPR25, AGTR2, CMBL, ATAD3C, RPF1, ZNF681, LCA5, CLIP4, ITGB1BP2, DRC7, GAD2, SMIM29, FNTB, OR2C1, TPD52L1, SEMA4G, SHROOM2, DDX50, CHGB, TECTB, SCN11A, ASB2, PTPN12, ELOVL7, DDX6, OR2D3, ZBTB43, DEFA1, SLC30A2, DHRS12, SLC25A23, L1CAM, ALKBH3, MEOX1, MTHFSD, LARP7, CARM1, NR0B1, DEFB103A, HEATR5B, ART5, BASP1, TFPI2, LILRA6, FOXD4L5, NELL2, DTX2, MYL10, ARMC12, OSBPL2, DYNAP, PGAP6, TAF1L, TMCC2, SCIMP, CEMIP2, EPHX2, GHRL, CLTRN, LMAN1L, MRAS, DGAT2, KRT72, PYCR2, CCNL2, LUZP2, CCL15, TRAPPC3, TRIM64, VSTM2B, RGS3, SIRPG, PRR5, PCTP, XKR4, DIS3, BCCIP, HMCN1, CLXN, SCRG1, ELOVL4, PRODH, FUBP1, LCE1C, FAM156B, COX8C, FSTL4, C1orf146, SBNO2, DDX21, CTAGE4, SMR3A, AFF3, CCNH, ARPP21, MINK1, USP34, HNRNPLL, SULT1E1, NDFIP1, ZXDC, RSF1, CASQ2, RNF166, ZFY, CARTPT, AKR7A2, FAM114A1, MAN1A1, TLE3, DDX1, LRRD1, KIF15, LRIT2, PHF8, GK, ZNF516, DEFB1, GNRH2, TIMMDC1, CERS3, OR5M10, ASH1L, LILRB5, OR5B17, ZNF136, URAD, GIGYF1, HSD11B1L, OR5M1, SLC67A1

Column: 41419_2023_5751_MOESM2_ESM.xlsx-6A121-Unnamed_14
Caption: were stably transfected with GFP-Tnf Del ARE or GFP-Tnf Del NRE reporter constructs (Fig. **1**)  Supplementary Table 1
Genes (229): DGAT2, XKR4, KRT12, ATAD3C, TMEM50B, TLE3, ETV1, CCNL2, OSBPL2, PIGU, TECTB, RNF166, TLR8, RPS6KA3, NEXMIF, NT5C3A, SNPH, CTDSP2, EEFSEC, IL18RAP, PLD2, LCE1C, SHROOM2, HNRNPLL, FNTB, DNASE2, LARP7, LMAN1L, CRLS1, HDGFL1, ZFPM1, PGAP6, CARNS1, ELOVL4, LRRD1, TERF1, TAF1L, SERPINA12, FAM114A1, ALKBH3, MTIF2, OR11H2, HMCN1, ALLC, MAPRE2, NUP54, MLYCD, ACAP2, AOC2, HPCAL4, LILRA6, ADGRD1, DLG2, KCND3, CEMIP2, ITGB1BP2, KRTAP19-4, CCDC13, DEPDC5, CCNH, LUZP4, UTY, SGCG, MPST, CMBL, PMEPA1, H2AB1, SBNO2, TPD52L1, DTX2, LCA5, MYO6, MYL4, VSIG10, COX6A2, CHGB, CERS3, ZNF136, GLI1, TEAD3, CD209, CCL15, COX8C, SCRG1, OR5M1, ZMAT3, HSD11B1L, ZNF32, SHISA8, GNAO1, RGS17, KLC2, VSTM2B, DDX1, ZNF593, ACP6, SERINC2, SERINC1, CCDC158, RGS3, CTAGE4, SLC25A23, HEATR5B, NELL2, GHRL, ZSWIM7, ZBTB43, FUBP1, MAP3K8, HP, SPIB, PRR5, MPL, ZNF384, RAP1A, LUZP2, CTTN, CLU, FGF6, PRODH, YY1AP1, APBB3, MUC2, CDK15, MYCBPAP, ZNF77, PYCR2, TMPRSS15, RUSF1, OR5M10, USHBP1, FOXD4L5, URAD, GPR25, ZNF681, LYSMD3, PTMS, LILRB5, MYL10, MINK1, AKR7A2, FXYD2, TRAPPC3, TRIM64, OR5B17, DEFB103A, OR8B2, MYL6, PTPN12, AJM1, SEMA6D, ASH1L, PDZD9, SMIM29, GOLGA7, TMCC2, TFPI2, KCNG3, UNC80, CASQ2, DIS3, MPHOSPH8, DHRS12, FTH1, OR2C1, MEOX1, PRY, NUP188, SCN11A, TIGD1, LRIT2, SLC46A2, DYNAP, SMR3A, NR0B1, GSTM1, ANKDD1B, SNUPN, EPHX2, FOXN2, DNAAF3, CANX, CRH, BCCIP, SEMA4G, ASB2, ADPGK, ELOVL7, MAP3K9, CYP2J2, USP34, TADA1, CARTPT, GPR155, BET1L, DRC7, PEG10, PCTP, EPOP, CARM1, DEFA1, PALM2AKAP2, INPPL1, BLNK, LRP5, CLTRN, KIF15, DEFB1, ZXDC, AGTR2, TNIP1, DDX50, ATP6AP1, DDX6, SPNS3, CLXN, FGFRL1, MRAS, MTHFSD, SCIMP, SIRPG, CPT1C, HOMER3, ALDOC, UGT1A1, FSTL4, FAM156B, COPS7A, SELP

Column: 41419_2023_5751_MOESM2_ESM.xlsx-6A129-Unnamed_2
Caption: were stably transfected with GFP-Tnf Del ARE or GFP-Tnf Del NRE reporter constructs (Fig. **1**)  Supplementary Table 1
Genes (239): EXOSC3, NACA2, CFHR2, KLF8, LARP4, PDGFA, CLUL1, ARHGAP30, WDR44, GPR143, MRM3, NCMAP, NAP1L5, PGA3, ARPP21, ADA2, BACE1, PDGFRB, AP3B2, ARL4D, PCDHGA1, PDE9A, CMTR2, LRRIQ1, ZFR, CAPN13, OR2D3, IL18BP, GSAP, SOCS3, C1QA, SYT1, OSTC, BLMH, CIITA, GZF1, NUP54, CCDC150, CCDC70, TTC21B, ZSCAN21, KRTAP4-11, NAPEPLD, RSPH6A, TTC12, MYG1, GARIN6, TEAD3, FBXO39, ROBO4, EPHA4, POLB, GLI1, CHKB, CD1A, ACP7, TMEM74, OR1D2, NFASC, GFRA3, PROC, CNTN4, DDX21, IFI6, OR5M3, SLC6A15, HDAC3, SEMA3E, CRABP2, SLC39A10, DXO, CBLN4, RAPGEF5, DRC7, LRP10, RPF1, C5orf47, C8orf44-SGK3, PRKCE, TMEM165, BAIAP2L1, GSTM5, GPR32, CRISP1, ATP6V0D2, CA4, PPEF2, CEP44, NR3C1, OR51B4, LMNA, AP3M1, PPARD, GIMAP8, PSORS1C1, SNTB2, ANXA2R, DAZL, HBP1, AFF3, EYA4, GK, PIP5K1A, IPO8, SLC37A1, SPANXA1, CDRT15, SVEP1, ETV2, SMARCAL1, ALX1, DUSP18, CHKA, MARVELD3, SLC6A20, BLCAP, PKLR, EPN2, YPEL3, ZNF484, CCDC158, ZDHHC8, CD2, DYM, MYOG, ELP2, KRT82, NKX3-2, EIF2B1, C18orf32, HIC2, MEF2B, AMDHD2, WDR82, GTF2H1, DAZAP2, TMSB10, MYO19, CRTAP, MXRA7, TSPY1, BRDT, ATMIN, RCAN2, PXT1, NAXE, TPM3, BHLHE41, WFIKKN1, CPXM1, DYNAP, RDM1, CDK17, XRCC3, PRAMEF4, LILRA5, NEK7, TTLL7, GUSB, KRT32, RAD51B, KDM4A, SAMD3, H2BC15, KRT72, CCDC146, RNF166, SLC66A1, SLC29A1, CDPF1, OR11L1, HSD3B7, CTCFL, DIS3L2, SLC2A10, TIMMDC1, IRAG2, H2BC13, UCKL1, PLD2, LZIC, PI4KB, TCIRG1, FUCA2, POU5F1B, DBF4, FAM161B, SPTBN1, CENPO, GK5, OST4, TALDO1, IGFBP3, MYMK, SLC30A2, SIGLEC1, ZNF225, GUCY2F, CNDP2, LRRC49, ADGRG3, RPA3, RPL38, TMEM186, FBXO45, MPHOSPH8, IGFN1, GIMAP7, BRS3, HCN1, ACTL6A, TSPAN3, ZNF646, SBDS, DMC1, CYP2J2, SUCLG2, SLFN11, LTF, TNIP1, PIGT, DYNLT3, GSTM1, TBX4, KDM5C, HNRNPCL1, GALNS, HNRNPA1, DEFB105A, SCD5, TMC7, BET1L, CT47A1, ARMC12, EGLN2, SMG5, DDX52, CENPI, ADAD1

Column: 41419_2023_5751_MOESM2_ESM.xlsx-6A129-Unnamed_8
Caption: were stably transfected with GFP-Tnf Del ARE or GFP-Tnf Del NRE reporter constructs (Fig. **1**)  Supplementary Table 1
Genes (165): AMDHD2, PSORS1C1, GK, LTF, TMEM165, KLHL17, GUSB, PDE9A, SURF6, TTC21B, SLC30A2, GTF2IRD1, HYKK, CTCFL, LCN1, SNTB2, LZIC, PRAMEF4, TBX4, CDPF1, NPAS2, PCDHGA1, WDR44, ATMIN, BAIAP2L1, ATRN, SCD5, DYM, ETV2, NAXE, CCDC158, CCDC150, IL22RA2, SNX6, GIMAP8, OR51T1, AFF3, SLFN11, HAS3, ZFY, SLC6A20, TMEM186, SEMA4G, DYNLT3, GNRH2, PKLR, PTMS, XRCC3, WDR82, PHEX, OST4, TCIRG1, LGALS7, ALLC, PXT1, MXRA7, ZFR, DYNAP, RDM1, OR11L1, ELP2, SLC6A4, NEK7, CCR3, P2RY14, CHKA, MGAT5B, ELP1, CAMK1G, IFT70A, PROC, DXO, MCRIP2, DRC7, FAM161B, HSD3B7, PPEF2, CPXM1, OR51B4, KIAA1958, SMIM22, MRM3, TALDO1, SPANXA1, CD1A, TRPM5, TIMMDC1, ZNF566, LILRA5, IGFN1, BRDT, RSPO2, CNNM3, PRDX6, TTLL7, ART5, SLC37A1, PRKCE, ZNF267, HNRNPDL, H2BC15, CADPS, HOXC10, FBXO39, GTF2H1, ALX1, EXOSC3, DCAF6, CYP2J2, CAPN11, RPL38, TNIP1, ADAMTS20, NKX3-2, BET1L, MAGED4, LRRIQ1, SPINK9, CFHR2, PMEPA1, PLD2, POLR1F, NAGA, PDGFRB, C5orf47, IRAG2, RPF1, GUCY2F, RNF166, AP3B2, IL18BP, TSPY1, IGFBP3, CIITA, TLR8, IPO8, ADAMTS9, ADAD1, RSPH6A, BACE1, IFI6, SYT1, RPA3, GARIN6, ZNF225, ZNF2, AMELX, ARSG, TNFRSF1A, GSTM5, MYMK, ELL3, DDX21, KRT82, OPN1MW, URAD, LMNA, UCKL1, H2BC13, GIMAP7, CT47A1, NPPB, LPXN, GSTM1, CNDP2

Column: 41419_2023_5751_MOESM2_ESM.xlsx-6A129-Unnamed_14
Caption: were stably transfected with GFP-Tnf Del ARE or GFP-Tnf Del NRE reporter constructs (Fig. **1**)  Supplementary Table 1
Genes (117): BET1L, MXRA7, MRM3, PLD2, SPEF2, IGFN1, WDR44, ELP1, ELP2, IL18BP, TTC21B, NEK7, C5orf47, LMNA, PROC, GUSB, PDE9A, CNDP2, LARP4, DYNLT3, TNIP1, CIITA, SLC6A20, CDKN2B, IGFBP3, PXT1, BAIAP2L1, GIMAP7, SCD5, LRP10, EXOSC3, CCDC150, RSPH6A, OPHN1, RPL38, PRKCE, IRAG2, PSORS1C1, OR51T1, HTATSF1, PHF19, RUSF1, ETV2, HSD3B7, DDX52, LTF, NAGA, GTF2H1, HCN1, CDPF1, DRC7, IRF1, CCDC33, NAA11, SPANXA1, CAPN11, PPIG, FAM161B, GDAP1, SNTB2, RPF1, TFAP2C, GSTM5, TMEM165, YPEL3, CORO2B, IPO8, CHRM4, BACE1, ADAD1, OR11L1, KRT72, CCDC81, MAGED4, CCDC158, BRDT, CD1A, ZNF646, POGLUT1, PDGFRB, WRAP73, TTLL7, AP3B2, DYM, TCIRG1, PPEF2, GSTM1, KRT82, MYMK, GTF2IRD1, TALDO1, NT5C3A, ZFR, TBX4, H2BC15, ZNF225, IL22RA2, CYP2J2, DXO, IFI6, CBLN4, CPXM1, SLC37A1, OST4, AMDHD2, CRABP2, NAXE, PLXDC1, TSPY1, LRRIQ1, XRCC3, FBXO39, NKX3-2, H2BC13, PRAMEF4, PCDHGA1, INF2
